Paper: PMC5902165 (part 2 of 2)
Source: Rummagene, which extracts columns of genes from supplementary tables. Genes are given as human symbols even where the study used another organism, and not in the table's order.

Column: elife-34114-fig4-data1.xlsx-Model_1-ENSEMBL_gene_ID
Caption: temporal patterns of the resulting 12,985 genes were grouped into 16 models (Figure 4A, **Figure 4—source datas 1**)  List of genes found in each of the 16 models identified by rhythmic analysis of the RNA-seq data.A gene was classified into one category if the probability was >0.5. If the probability was <0.5, transcripts were grouped into model 16 (non-rhythmic). Related to Figure 4—figure supplement 1, Supplementary file 1-tables S4-S6
Genes (70): CCDC136, TRIM47, TMEM268, TRIB3, PPL, KIFC1, ARAP3, RASD1, KIF2C, CHAF1A, NPAS2, NAMPT, IL20RB, TNFAIP6, TENT5A, MKI67, PSPH, SMIM34, NR1D1, ANGPTL2, WDHD1, CENPF, HIVEP1, CDCA8, CRY1, PRC1, RBL1, PCK2, AURKA, HECW2, CDK1, TLR3, BHLHE41, PLK1, KIF20A, CCNB1, PER3, CRY2, PER2, MTHFD2, CAMKK1, PER1, TSLP, TUBA1C, TPX2, PCBP3, CDC7, BMAL1, KLHDC7B, ALDH1A3, TEF, SLC6A15, ACAN, MCM2, PLPPR4, E2F7, CDC6, SLC7A11, SMOX, INHBE, TOP2A, NR1D2, MCM7, SPAG5, ASPM, SERPINE1, CDC20, DLGAP5, ASNS, CH25H

Column: elife-34114-fig4-data1.xlsx-Model_1-Name
Genes (70): RASD1, CDK1, INHBE, E2F7, CDC7, CH25H, ANGPTL2, KIFC1, PER3, TRIB3, CDCA8, MTHFD2, PER1, TSLP, CENPF, UHRF1, HIVEP1, TENT5A, PSPH, SLC7A11, BMAL1, KLHDC7B, SMOX, MCM7, CRY1, TNFAIP6, ASPM, TUBA1C, SPAG5, TOP2A, TMEM268, PPL, CHAF1A, TRIM47, TPX2, IL20RB, CDC6, NR1D1, NPAS2, ASNS, PCK2, PRC1, PER2, DLGAP5, NR1D2, ACAN, ALDH1A3, ARAP3, MCM2, KIF20A, SERPINE1, PLK1, CCDC136, CRY2, MKI67, PLPPR4, NAMPT, HECW2, PCBP3, BHLHE41, WDHD1, AURKA, RBL1, CCNB1, CDC20, SLC6A15, KIF2C, TLR3, TEF, CAMKK1

Column: elife-34114-fig4-data1.xlsx-Model_2-ENSEMBL_gene_ID
Genes (34): UBASH3B, KIF11, RGS4, STAMBPL1, SLC38A5, USP36, SMAD6, SHCBP1, LOXL4, UTS2, OSGIN1, BAIAP2, TUBB4B, FGF18, CRYBG1, GPR68, CENPE, FOSL1, FADS2, NPR3, GATA6, ID1, ENOX1, NEGR1, FAM241A, KRT18, ARSI, CASP9, CBS, ID3, GFPT2, ARSJ, HSPA1A, BHLHE40

Column: elife-34114-fig4-data1.xlsx-Model_2-Name
Genes (33): KRT18, UTS2, GATA6, SMAD6, UBASH3B, FOSL1, OSGIN1, USP36, CASP9, ARSJ, FADS2, CENPE, RGS4, STAMBPL1, GFPT2, ID1, FAM241A, ID3, SHCBP1, HSPA1A, BHLHE40, GPR68, NPR3, CBS, KIF11, SLC38A5, TUBB4B, FGF18, ENOX1, ARSI, BAIAP2, NEGR1, LOXL4

Column: elife-34114-fig4-data1.xlsx-Model_3-ENSEMBL_gene_ID; elife-34114-fig4-data1.xlsx-Model_3-Name
Genes (31): PLD1, TIMELESS, NUDT6, THAP2, RAB3IL1, MCM5, EBF2, FN3K, CYP26B1, SEC16B, TCF19, H2AX, ASF1B, CMKLR1, KLF11, TUBB2A, GCLC, RMI1, MOCOS, SYBU, ESM1, GDF5, GPER1, CACNB4, SLC43A3, E2F1, FGF2, OAS1, IFIT1, PDE5A, PXK

Column: elife-34114-fig4-data1.xlsx-Model_4-ENSEMBL_gene_ID
Genes (37): TMEM267, PSIP1, F3, ADM2, FOXC1, FSCN1, BCAR3, C1QL4, RNASEH2A, GPT2, PIM1, AKNA, PTER, EBP, ADAMTS15, SERAC1, ARHGAP20, ACKR4, PLAU, CMKLR2, CD14, FAR2, ARHGAP32, TMEM204, IL33, APBB2, NEK10, MAST4, FAM171B, TIAM1, EXOSC8, PDGFC, ZFP36, CARMIL1, TREX1, CARD10, EFNA5

Column: elife-34114-fig4-data1.xlsx-Model_4-Name
Genes (39): APBB2, PLAU, ARHGAP20, SYNE3, TMEM267, BCAR3, C1QL4, PIM1, ARHGAP32, PTER, MAST4, PDGFC, ACKR4, GPT2, ADM2, TIAM1, RNASEH2A, CMKLR2, FAR2, CARD10, NEK10, ZFP36, CARMIL1, IL33, PSIP1, AKNA, FAM171B, SERAC1, CCN4, FSCN1, EBP, CD14, FOXC1, TREX1, ADAMTS15, EFNA5, EXOSC8, TMEM204, F3

Column: elife-34114-fig4-data1.xlsx-Model_5-ENSEMBL_gene_ID
Genes (14): KIF20B, ANLN, SYTL3, PTTG1, NCEH1, CPA4, BIRC5, NAV3, SLC38A12, MELK, SLC9A5, BRCA2, SBSN, HBEGF

Column: elife-34114-fig4-data1.xlsx-Model_5-Name
Genes (15): HBEGF, NAV3, ANLN, SBSN, NCEH1, BRCA2, CPA4, PTTG1, BIRC5, ZNF668, SLC38A12, SLC9A5, SYTL3, KIF20B, MELK

Column: elife-34114-fig4-data1.xlsx-Model_6-ENSEMBL_gene_ID; elife-34114-fig4-data1.xlsx-Model_6-Name
Genes (38): EHD3, MYF5, CYTL1, BRCA1, CCN1, ANXA10, DDN, G0S2, GDF15, AGTR1, DIAPH3, ADGRL1, ANG, TMEM47, ACTA1, AARS1, SOCS2, DDIT3, ANGPTL4, TK1, NYNRIN, TNFRSF11B, SSTR1, ATAD2, TYSND1, LXN, SECTM1, CDCP1, SLC2A3, GTPBP2, SPIN4, MT2A, MYBL2, CENPN, NCALD, MLKL, ETS2, HACL1

Column: elife-34114-fig4-data1.xlsx-Model_7-ENSEMBL_gene_ID
Genes (65): IGFBP5, SLC39A8, SGK1, AKR1C3, DIRAS1, NEMP1, SIX2, LITAF, TUBA1B, TGFB3, CHAC1, PAQR5, STC2, PDGFA, IFI44, SLC12A7, LMCD1, RUNX1T1, EGR3, IL1R1, MYO10, ATOH8, SLC4A7, ACVR2A, FZD10, IL21R, NCR3LG1, ANK1, SMO, TOX2, CIT, MCM3, PITPNM2, FAM111A, LMNB1, CENPQ, TRIM56, HGF, FIGNL1, DRAM1, TRIM6, VLDLR, MYMX, PTGIR, ARHGAP29, HIC1, PTGFR, STEAP3, DCLRE1A, S1PR1, NT5DC3, PCNA, MDGA1, STXBP6, DDIT4, HK2, DUSP5, ANGPT1, SOX4, NPAS1, BNC1, EHHADH, HMOX1, CCNA2, TACC3

Column: elife-34114-fig4-data1.xlsx-Model_7-Name
Genes (64): CHAC1, PTGIR, LMNB1, DDIT4, TACC3, PTGFR, TUBA1B, SIX2, RUNX1T1, NCR3LG1, NEMP1, PDGFA, STEAP3, ACVR2A, TRIM56, SLC12A7, CENPQ, NPAS1, HK2, TOX2, DIRAS1, DUSP5, LITAF, ARHGAP29, ANGPT1, ATOH8, TGFB3, S1PR1, TRIM6, EGR3, VLDLR, DCLRE1A, PAQR5, FAM111A, SOX4, MDGA1, LMCD1, CIT, PITPNM2, IGFBP5, MYO10, PCNA, SLC4A7, STC2, FIGNL1, IFI44, FZD10, CCNA2, HMOX1, ANK1, HGF, MCM3, NT5DC3, DRAM1, STXBP6, SGK1, IL21R, BNC1, AKR1C3, IL1R1, EHHADH, HIC1, SLC39A8, SMO

Column: elife-34114-fig4-data1.xlsx-Model_8-ENSEMBL_gene_ID; elife-34114-fig4-data1.xlsx-Model_8-Name
Genes (16): PCDH9, CDC14A, NMRK2, CSPG4, CENPU, FEN1, KCNK1, AVPI1, PLEKHH2, IL26, BTN2A2, KCNK6, LDB2, GAS1, CTSL, SPOCD1

Column: elife-34114-fig4-data1.xlsx-Model_9-ENSEMBL_gene_ID; elife-34114-fig4-data1.xlsx-Model_9-Name
Genes (32): PRR15, FANCI, NFIL3, CDKN3, FAM180A, DNAJB9, RACGAP1, MT1E, STX1A, FANCG, CCN2, CLU, PACSIN1, DKK1, AQP1, NGF, GREM2, UNG, AKR1C2, CPNE7, GLS, CCN5, PARM1, CDKN2C, COLEC12, SCARA5, INCENP, GDF6, PGF, A4GALT, ALPK2, SLC17A5

Column: elife-34114-fig4-data1.xlsx-Model_10-ENSEMBL_gene_ID; elife-34114-fig4-data1.xlsx-Model_10-Name
Genes (16): BUB1B, NDC80, MEOX2, TMEM100, PDK4, MYH15, ID4, ENC1, NUSAP1, HMMR, PBK, ZNF367, TM4SF1, RRM2, NIBAN1, KCNE4

Column: elife-34114-fig4-data1.xlsx-Model_11-ENSEMBL_gene_ID; elife-34114-fig4-data1.xlsx-Model_11-Name
Genes (8): DIRAS3, PRR11, SACK1D, CCNB2, CEP55, SMAD9, UBE2C, CKS2

Column: elife-34114-fig4-data1.xlsx-Model_12-ENSEMBL_gene_ID
Genes (77): SLC2A1, AMPD2, FJX1, EIF4EBP3, SFPQ, ARL4C, C17orf58, FBXO44, HSD11B1, OSCP1, TEK, HSPA1B, DAB2IP, LRIG1, PLPP1, SEPTIN4, IFI30, IL6, SLC27A3, NRG1, ABCC3, KCNJ11, ELOVL6, STOM, ANKH, ITPR3, EMP1, PCLAF, C14orf93, DNM1, GALNT15, NR3C1, UNC5B, PGGHG, IER3, CHMP1B, NDRG1, PIK3IP1, FCRLA, IL18R1, FAM117B, PTX3, DGKI, NGEF, KLF9, RAB20, TYMS, SLC20A1, NLRP10, VDR, TMEM171, ADAMTS14, SLC6A9, CKM, SLC26A6, JADE1, FCHSD1, ZWINT, GPR157, APOL4, LRRC59, SLC25A33, CLIP2, GAP43, TSPAN13, INSYN1, HDAC5, TIMP3, ATP6V1E2, FAIM2, FAM131A, PPIL1, MRPL55, PLAGL1, CABLES2, RFLNB, TUFT1

Column: elife-34114-fig4-data1.xlsx-Model_12-Name
Genes (78): SEPTIN4, KCNJ11, SLC25A33, CHMP1B, VDR, C17orf58, PLAGL1, APOL4, SLC20A1, GALNT15, HFE, NRG1, CKM, FBXO44, IL18R1, DAB2IP, SFPQ, FAIM2, CABLES2, HDAC5, RFLNB, DGKI, GAP43, ARL4C, PPIL1, IFI30, ZWINT, UNC5B, RAB20, PIK3IP1, ABCC3, FAM117B, TYMS, INSYN1, HSPA1B, SLC27A3, SLC6A9, ITPR3, IL6, FCRLA, FAM131A, FJX1, CLIP2, ATP6V1E2, PCLAF, IER3, GPR157, NLRP10, TUFT1, PGGHG, TEK, FCHSD1, OSCP1, NGEF, PTX3, NR3C1, ELOVL6, ANKH, SLC2A1, TMEM171, MRPL55, DNM1, LRRC59, NDRG1, TSPAN13, EMP1, STOM, PLPP1, EIF4EBP3, AMPD2, HSD11B1, LRIG1, SLC26A6, KLF9, C14orf93, JADE1, TIMP3, ADAMTS14

Column: elife-34114-fig4-data1.xlsx-Model_13-ENSEMBL_gene_ID
Genes (155): LRRC45, WDSUB1, AFG2B, KPTN, ST3GAL5, PPAT, RILP, ANKRD29, POLD3, CBX4, HES6, SEMA7A, NPR1, RANBP2, PYCR3, OSR1, STK38L, NABP1, FGF16, NFIA, PYGO1, LGALSL, C1QTNF5, HSF2, FAM24B, OSBPL3, PTGER4, MASTL, SLC25A13, KCNJ8, CARF, LDLR, TGFBR3, BLOC1S3, DSEL, SRXN1, PRPSAP1, SLC38A1, SAMD9, SIPA1L3, PAK1, TNFRSF14, TMEM240, RBBP8, IL17RC, GSDME, CHEK1, ZC3H8, CHST7, SNX29, PARP10, CXCL2, RNASEH2B, MANEA, METTL1, TLR4, IFITM1, SULF2, ABTB1, BAIAP2L1, CDA, MFRP, CFAP126, AXIN2, PODXL, GBP1, SCG2, SMIM29, DIO2, DYRK3, DHX34, ARHGEF3, DNAJB1, GNPTAB, MIX23, GGACT, PLSCR4, IVNS1ABP, FBXO16, RFC3, POLA1, ANKRD12, NDE1, SMYD3, SLC1A3, LIN7A, HSPA4L, OMA1, ZNF557, PSAT1, FOXJ2, ELL2, CXorf38, SAMD11, SYT7, GCLM, EPHB2, RALGPS2, HSPA8, EZH2, NRM, SLC16A4, ATP1B1, DNAJA1, MAP1B, APBB1IP, CHKA, NFATC1, LDB1, SH3RF3, C11orf96, ELK3, ZNF404, SESN2, FAM76B, ADM, GLIPR2, ARHGAP18, ZNF35, PKDCC, HSPH1, UACA, TCEA1, EIF4EBP1, SYNE3, SEMA3F, UBALD2, BDKRB2, STK26, CHPF2, NLRC5, RAC2, GEM, MSX2, TIPE3, PMS1, RILPL2, PMM2, MMP14, NTN4, SMIM14, NREP, HLTF, KCNK2, TLR9, STRIP2, MCM6, BOC, TRH, THNSL1, CADPS2, PCDH7, C1GALT1, GLIS1, ABCA6

Column: elife-34114-fig4-data1.xlsx-Model_13-Name
Genes (156): PARP10, ATP1B1, SMIM14, MANEA, POLA1, ABTB1, ST3GAL5, OMA1, FBXO16, DIO2, GSDME, SYNE3, PODXL, STK26, PKDCC, HES6, RILPL2, C1QTNF5, IL17RC, BDKRB2, GEM, APBB1IP, ANKRD12, SLC38A1, HSF2, IFITM1, BLOC1S3, SLC16A4, IVNS1ABP, FGF16, PYGO1, TMEM240, DNAJB1, OSR1, SH3RF3, IKBKE, ZNF404, ELK3, HSPA4L, HSPH1, TCEA1, DHX34, NABP1, GNPTAB, NTN4, PTGER4, C1GALT1, CXCL2, OSBPL3, FAM76B, CHPF2, SMIM29, PLSCR4, PCDH7, UBALD2, ARHGAP18, RILP, TRH, RALGPS2, TGFBR3, RANBP2, SEMA7A, LGALSL, PRPSAP1, KCNJ8, LIN7A, CADPS2, SEMA3F, WDSUB1, DNAJA1, NLRC5, GLIPR2, SLC1A3, CDA, NFIA, THNSL1, MFRP, HLTF, GCLM, SNX29, PMM2, GLIS1, TLR9, TLR4, EZH2, MASTL, BAIAP2L1, MIX23, AXIN2, NFATC1, HSPA8, SAMD9, LRRC45, ABCA6, TNFRSF14, NREP, KPTN, LDLR, SMYD3, FOXJ2, PSAT1, KCNK2, RFC3, NPR1, SIPA1L3, PAK1, CHKA, GBP1, STK38L, CBX4, C11orf96, ARHGEF3, RBBP8, METTL1, EPHB2, UACA, EIF4EBP1, MMP14, AFG2B, BOC, ELL2, ZNF35, DSEL, PYCR3, RAC2, MAP1B, PPAT, ANKRD29, POLD3, CHST7, DYRK3, ZC3H8, SAMD11, SRXN1, PMS1, SLC25A13, FAM24B, CXorf38, CFAP126, SESN2, CHEK1, RNASEH2B, STRIP2, NRM, NDE1, ZNF557, MCM6, TIPE3, SYT7, MSX2, SCG2, CARF, ADM, LDB1, GGACT, SULF2

Column: elife-34114-fig4-data1.xlsx-Model_14-ENSEMBL_gene_ID
Genes (49): ADRA2C, GSTM4, SOHLH2, SOCS3, MEST, DLX3, AZIN2, COL13A1, FGL2, RASSF9, BBOF1, MAPK13, CILP, SLC2A12, BMP6, HACD4, INSIG1, RARRES1, MMP1, LACC1, BORA, STEAP1, TFPI2, PTGER2, DOK1, SSBP2, SLC39A11, RASD2, CCDC169-SOHLH2, C17orf107, SAP30, ADPRHL1, STEAP4, ITGA2, CHRNE, C9orf40, SPRR2G, RDH10, PHKG1, FRAT2, ARHGEF19, FLCN, EPB41, PLEKHF1, ISYNA1, ULBP1, SDF2L1, AMACR, CDCA2

Column: elife-34114-fig4-data1.xlsx-Model_14-Name
Genes (49): SPRR2G, BMP6, C17orf107, SLC39A11, CDCA2, BBOF1, ITGA2, STEAP4, BORA, AMACR, STEAP1, SOCS3, SOHLH2, SDF2L1, RASD2, PLEKHF1, SSBP2, HACD4, ADPRHL1, ISYNA1, SAP30, EPB41, MAPK13, RARRES1, COL13A1, RASSF9, INSIG1, ADRA2C, C9orf40, RDH10, CCDC169-SOHLH2, TFPI2, FGL2, ARHGEF19, PTGER2, FRAT2, MMP1, FLCN, SLC2A12, GSTM4, ULBP1, LACC1, CHRNE, DLX3, CILP, DOK1, PHKG1, TXNRD3, MEST

Column: elife-34114-fig4-data1.xlsx-Model_15-ENSEMBL_gene_ID
Genes (153): PARPBP, AGO2, ALDH3B1, GMNN, TRIM34, FZD8, COL10A1, LURAP1L, PBX1, KPNA2, SLC6A17, IL13RA2, CCNJ, CPT1C, TRANK1, RASSF3, MSTN, ZNF672, GK5, NHSL1, SERPINB12, FZD1, GPC1, TTC32, BANP, IGF1, PKNOX2, SPDL1, SLC2A13, SMCO4, ECT2, SHISA9, KIF22, COL11A1, C1orf74, SPHK1, MPHOSPH6, RASSF8, CKAP2, HEYL, RECQL4, RBM3, LFNG, SLC18B1, CASS4, CABLES1, TUBE1, ZNF33B, SNED1, SGO2, PDE3A, MARCHF4, OAS3, KCNMA1, FNDC1, ITPKB, PLAAT4, SHISAL1, KCTD5, ANAPC15, KIF23, FAM20C, ZBTB12, SLC48A1, CAPRIN2, ARHGAP11A, ARL6IP1, MEX3A, THRB, HMGA1, KCTD11, AKR1C1, MAMDC2, NECTIN1, LAMA3, EDNRA, FAAP24, FAM180B, CDRT4, NINJ1, ZNF468, KRT19, DPY19L3, PKP1, PRR5, GLRB, PENK, IRF2BP2, SFRP1, FDXR, IL34, TNFSF15, RHOB, CERKL, IDI1, ZNF778, B3GALT2, ACTA2, PITPNM3, TRMT10B, CHRD, IMMP2L, PLCB4, PSTPIP2, ULBP2, CELF2, CTDSPL, ZNF28, TRIB1, TPGS1, B3GLCT, EFNA4, IP6K3, RNF227, HMGCS1, IFI35, PAG1, BMAL2, PLA2G6, ATP13A3, KLHL29, TAP1, STC1, POMGNT2, PLA2G4A, CCR7, NPB, SOWAHC, JAG1, ZFP69B, KCNQ5, SS18L2, PTHLH, RFTN2, PCDHB10, CXCL16, CNN1, CLOCK, MYH1, HS3ST3A1, ZNF138, TRNP1, RRAD, KMO, TBC1D2, PFKFB3, HOXC13, ZNF556, SLC4A4, CLDN11, RDH5, TLCD2, KCNJ12

Column: elife-34114-fig4-data1.xlsx-Model_15-Name
Genes (153): ARL6IP1, HMGA1, BANP, SERPINB12, CXCL16, KLHL29, TAP1, RECQL4, SLC18B1, CLOCK, CCNJ, HEYL, ATP13A3, GMNN, IFI35, FAAP24, CERKL, CHRD, IDI1, MYH1, OAS3, ZNF138, ZNF672, IP6K3, TLCD2, CELF2, KMO, JAG1, ZFP69B, PFKFB3, PDE3A, FAM20C, MSTN, TRIB1, TUBE1, ZNF468, PAG1, CTDSPL, CABLES1, KIF23, ECT2, TPGS1, POMGNT2, ANAPC15, RBM3, PKNOX2, PKP1, MEX3A, IL13RA2, RDH5, PTHLH, EDNRA, SFRP1, PARPBP, SLC6A17, SNED1, FDXR, IL34, SS18L2, PLCB4, ALDH3B1, PBX1, NINJ1, SPDL1, HOXC13, FNDC1, AQP1, RASSF8, PLA2G6, GK5, KPNA2, FZD1, CCR7, KRT19, ARHGAP11A, TRANK1, TRIM34, B3GLCT, KCNMA1, RASSF3, KCNQ5, HMGCS1, MARCHF4, SGO2, TNFSF15, PENK, KCNJ12, BMAL2, ULBP2, NPB, EFNA4, MPHOSPH6, FAM180B, SMCO4, CPT1C, ZNF778, TRNP1, CLDN11, HS3ST3A1, COL10A1, C1orf74, ZNF28, TRMT10B, ZBTB12, NECTIN1, KCTD5, ZNF33B, NHSL1, IRF2BP2, PLA2G4A, LAMA3, MAMDC2, PSTPIP2, SOWAHC, RFTN2, SLC4A4, CAPRIN2, LFNG, CDRT4, IMMP2L, CKAP2, AGO2, SPHK1, LURAP1L, TBC1D2, PLAAT4, TTC32, KCTD11, DPY19L3, ZNF556, RHOB, SLC2A13, GLRB, KIF22, PRR5, GPC1, CNN1, FZD8, SHISA9, SLC48A1, STC1, AKR1C1, RRAD, B3GALT2, COL11A1, THRB, SHISAL1, ITPKB, ACTA2, IGF1, CASS4, PCDHB10, PITPNM3
